Gene lists read by software from the paper's tables and supplementary files (Rummagene). Names were converted to human gene symbols, whatever the organism studied; row order is not kept.

Genes (11): ADCY7, ADCY1, ADCY5, ADCY6, ALDH7A1, GNAS, ADCY4, ADCY8, ADCY2, ADCY9, ADCY3
Column: v1.xml-Table_1-Adenylyl_cyclase

Paper: PMC6662940
